Paper: PMC4419418 (part 3 of 3)
Gene lists read by software from the paper's tables and supplementary files (Rummagene). Names were converted to human gene symbols, whatever the organism studied; row order is not kept.

Column: 13104_2015_1136_MOESM1_ESM.xls-p_0_05_probes-_Full_annotation-Unnamed_8
Genes (1562): SNRNP40 ZC3HC1 ORC2 GATB PHC3 KIRREL3 CYB5B MEN1 PAWR TFF2 ZNF205 PC GAL3ST2 KRTAP9-8 ERCC2 TTI1 SLC51A OMA1 MELK CHD7 PSMC3 CTNS GPR37 MRI1 MTUS1 ZNF524 EEA1 MPHOSPH6 SNX5 DDX50 STAP1 ACADSB SLC22A6 SLC44A1 PPM1D CCNK FUS PSMA3 BCL2L13 SLC37A2 POLR1D LPAR5 SLC38A6 PTGR2 ELAVL2 DGCR2 NOP14 TDRD3 CAPN13 VGLL3 GPR173 CDC42SE1 ZNF317 TNFRSF11A DDX20 NCOR2 TBC1D10A MCM3AP HEATR5B MLLT3 PDHX RPL3L KCNC4 RANBP17 MORC3 MIDEAS HOMER1 TTC23L F2RL3 BRF2 DKK1 TREH ADGRB1 DUS3L PRSS12 USP44 FBXO40 DRG1 WDR19 WDR6 ASPG RPP25L TP53INP2 WFS1 MAP2K3 CARM1 GPRC5C IFIH1 MFAP2 HDAC4 GNA11 MRPS10 EPHA1 CRTAP PHLPP1 TRPC4 TBC1D15 MRPS7 FAT2 RPUSD1 SLC6A20 MAFB RGS19 PFKP CMTM3 EEFSEC NOTCH4 MCF2L AADAC ADI1 USP3 BUB1 ATOH7 SC5D PHC1 RPN2 ATF4 SDHAF3 CDC7 FN3K CD276 PRR12 ETHE1 PCNT BICD1 DIAPH3 CDK12 IPO9 THEM4 PXDN COG3 SLC5A2 LOXL4 ULK2 PDSS1 TBP PSMA5 PDLIM5 VAMP3 CLEC1A MAP3K15 TYK2 ST13 SLC25A29 HEPHL1 TADA2B ACVRL1 SLC30A3 PPP1R14D SPRYD3 PHOSPHO2 KLHL28 ASB13 PTGR3 ALPK2 TLCD3B PTPN1 IGF1R SPHK1 PDCD6IP RAPGEFL1 FXYD6 PNPO MPPE1 ITGAX INTS6 CREB3L1 MS4A10 SOX21 PARP6 ARSH YLPM1 ZFYVE27 TRPV3 CBL PDZRN3 KCNS3 ASZ1 CRY1 TENT4A LGMN ZNF180 TUBA4A DYSF NRGN PM20D1 HOPX GPR143 NABP2 CAPRIN2 CALCOCO2 PMS2 HIC1 CC2D1A PCDH12 RETREG2 ATP13A5 PRKRA PREPL GLRX3 APOBEC2 BPTF ITGB5 PLCB3 LYVE1 HAAO KLRB1 NAGLU LTN1 RNASET2 PCNX4 LSM3 ATF7 MCOLN1 CEMIP ZNF148 TFB1M KCNB1 ZNF490 RNF175 POLR1F PRNP NARS1 AHCY NECTIN1 PTN SRSF3 PLEKHA2 PPP2CB MRPL39 GSTO1 CRYGD PIGM GPX8 TSPAN17 MGLL AKAP12 MYB HAX1 CMTM7 WDR59 KLRC2 RNF128 CNOT6 COL1A2 ME1 PHF19 EREG CYP17A1 DPM2 RGS3 SLC25A40 REEP4 NELL2 GEMIN5 AIFM2 FANCE PPM1K SMARCA1 KIF22 UQCR10 TRIM37 CDKN2D ZNF263 ARFGEF1 PRPSAP1 SQLE DSC1 F3 GRAP LRRC3 DIAPH2 PRDM1 CSGALNACT1 FEN1 SLX4 FBXW8 ITPR3 VPS13D AKR1C2 SUN1 NFX1 MAL GNB5 PLCD3 MPZL1 MON2 PCK2 GNA14 FUT4 RHBDL2 CDK15 SLC29A1 SLC25A26 CYP2J2 RND1 SLC35F5 LEF1 ZNF415 C9 FANCM SLC16A7 MIER1 SNX1 ALG9 OTOL1 ZMYM2 STX8 AMPD3 ARL13B OSBPL10 ADSS1 ATAD2B ABCB10 HERC6 USP47 PAICS EYA3 CORO2B RCC1 SEC13 VIM NOL9 HSPA4L LACTB AP3M2 CDH26 SNED1 PHKA2 TNFRSF12A LRPPRC SPCS3 ATF2 SPPL2B LIMK2 MSMO1 PCYT2 CPN2 CAST NEB TM9SF3 AKTIP STT3A NDUFB9 TXNDC17 CDKN1A DMXL1 CCT8 PAH SNTA1 ABCC9 FRMD5 TARS3 SLC25A27 ZCCHC7 TAF2 CBR1 MALT1 ATP10D DLD PHEX POR IL2RA HAND1 TRPM1 HIVEP2 HOXA2 TMUB1 ELOF1 TRIAP1 NFKBIE ETFA USP49 ZZZ3 ADIPOQ UBE2N PNPLA3 SELENOO ASTE1 GRTP1 GCC2 TMOD3 FKBP3 FAIM2 TAF5 ECT2 ZNF706 ARID3B TRAF7 MSH3 EDRF1 SLC25A5 BTBD9 ADAP2 CTSW DUSP26 ZNF836 GPR45 SPAG1 DRD5 FHOD1 CHM DHX35 DNAH9 MATN1 KRT6A OXTR PKIB CHST1 ZNF593 PCMTD1 CXCL2 SGK1 CCT2 HTR1B CNN3 NUDT8 LIPF USP1 RNF138 CRYBA4 RGS17 ADRA2A CALCRL HSP90AB1 CAMK2N1 MSRA GPR155 PRL STK38 AIMP1 VPS45 TTR GABRD TINAGL1 GLYR1 FKBP10 CNIH3 GHITM GAK HSD17B2 TEAD3 RLBP1 CARHSP1 TNFRSF13C MAMDC4 GMFG CAPN11 PPP1R15A SLC11A1 ARID1B DNPH1 PGAP4 ASL B4GALT6 PPFIBP2 ELAC2 ELMOD2 ST6GALNAC3 NXPH3 IFT81 RAN LSM11 MX1 FERMT2 PDE7A UQCRC2 MYLIP LRP12 RPL7 RANGAP1 UPP2 LARP6 MOB1B MED16 EPB41L5 STAC LONP2 ELMO2 PARP10 FUT1 VRK3 PTAFR ABCC10 ZXDB LRRN1 GBP6 MCF2 MED6 CSNK1A1 RNF146 APC ZNRF1 NEK3 STX6 LPP SCN4A CLEC2A WNT2B ADAMTSL5 ABHD8 HAVCR1 ABCD3 MAGOH GNAO1 PRPF19 ARX RSL24D1 MFAP1 LRG1 SULT1B1 LRRC4C GDF6 PAK1 USF1 POLD3 LARGE2 CD14 UPF3B FMO1 TBC1D17 VPS26B ADAMTS2 NFIA RAI2 FLRT3 KCNB2 ACSL6 HPCAL4 RABGEF1 KRT8 STAU1 FBXO22 EMID1 TTLL12 TRMT10A EIF2B4 PRKAG2 B4GALNT1 RPS8 PSMD5 POFUT3 EPO S100A1 CDH9 BUB1B CACFD1 MIPOL1 RFESD NABP1 SRRD SDF2 MKKS RBCK1 CXCL10 DNAJC2 EBI3 HSF2BP NUP58 OXT ZMYND11 MEA1 STXBP4 MBNL1 SPEN GDPGP1 AOAH TRIM6 RAB6B LAMA4 TRIM7 FOLH1 APOL2 CLEC1B LSG1 OPRM1 PIGH RNF2 GPR174 PIKFYVE MOGAT2 MLXIPL ODF2 GBGT1 RAD21 HYLS1 LYPLAL1 PROM2 IGSF8 ITM2C G2E3 PRKD2 ZSCAN16 SMARCD2 SPNS1 AP3B2 SLC34A1 LAMA5 CYP2S1 SPINK2 KEL FGG IFT20 AMIGO2 GORAB ARMC5 DNAJA2 CST6 UCK1 MRPS12 THAP4 BTN1A1 CD1D MPL PHLDB2 KIF5C ZBTB2 CNTNAP4 SHKBP1 CIP2A CHD9 ATP2A1 CA3 PTGR1 DNAJC7 RNF19A SARDH SCML2 GIT1 ATG5 AACS PIGF CSAD CPSF4 CSNK1D CDKAL1 DNAJC24 MLEC FASTKD4 LPCAT4 FN3KRP RTN2 RASSF4 CLDN11 AKAP3 CHST8 TAF4 BCKDK AKAP8L BAG5 MYO7B GSS ZSCAN12 ENPP5 EPB41L2 BMP1 KCNMB4 SSR1 CDH17 ARL10 MAU2 PBX1 EPHB4 UQCRC1 EAF1 LRP1 GOT1 TARBP1 MUC5B CD109 NDUFA12 ECI2 MAP3K12 ATG12 CFHR5 PDE2A CTNNB1 MYADM ABCC5 USP24 TRUB2 BAHD1 PKDCC CD163L1 ASPSCR1 ACKR3 TXN GRIK5 HS3ST2 MYBL2 KPTN DET1 RBM26 RAD54B SPINT1 ZNF622 JMJD6 ZNF211 ZNHIT2 SYNPR ZC3H7A PI3 ZP4 FUT6 STAR ZFYVE26 HBP1 ICAM2 SFN TTC14 CENPC BNIP3 MTAP SLITRK1 DNAJC4 EFHD2 SYNE2 GNB1L C5orf15 UBL5 NCAPG2 NCSTN PRKCA CDH18 UBE2R2 A4GALT SLC2A10 DIRAS2 LATS1 CACNA1B COPA SFTPD WDFY3 MATR3 EPCAM CHD1 SGPL1 NEFM XRN2 PDE1B BET1 ACVR2A JMY DERL2 TM9SF4 SRP9 ATP6AP2 NCOA7 POMGNT1 DTX3L RUVBL1 ERCC1 GYS1 NCS1 MRAP PHOSPHO1 ERN2 PAK2 MAD2L1 ARL4D TSPAN9 PLEKHF2 PEMT SLC23A1 ADCY4 HDGFL3 OVCH1 CDC23 ZFP69 ARHGEF12 RAC2 VAMP5 IL10 ACSS1 MOB4 NET1 RASGRP1 NAV1 FAM13B BTN3A2 ZFAND5 GAS2 FAIM MYOM2 FAM114A2 PSME3 PDCL3 MARVELD3 CA1 ADAP1 BARX2 DEFB4A ST3GAL6 STAT4 NLGN4X LHPP MBD6 KIF13B RAB22A GNG5 GLB1 TPSB2 ARHGAP20 SPRR4 IQCB1 PPP3CB G6PD IGFALS RPS6KA6 APH1B ERCC5 ATP11B DLEC1 SLC25A30 SLIRP RNF8 ABHD13 FABP6 ZBED4 ICOS STAB1 MYO16 PTPN18 KDM7A ADCK1 ZPR1 PTK6 SLC16A5 TOP3B STT3B TBCCD1 PIP4K2A EFHC2 SEMA5B DPP10 ZDHHC7 SERTAD1 HIBCH EVI2B TAMM41 CLCF1 ALDH8A1 GEMIN2 IFI35 ABCG5 ACBD7 GATAD2B BTN3A3 GDF3 SYNGR3 CREB3L4 DOCK7 SLC25A47 MYH11 PODXL NTNG2 RHEBL1 ZNF770 FXR2 CDC37L1 NUMBL CACNB4 MST1 GCAT PLXNA1 PITPNC1 GPRC5B TNFRSF10A MYO1D RND3 CYP4B1 SF3A3 DES DBF4 OS9 AMBN GPR183 RETSAT CABP5 RAD18 EIF3C MOV10L1 GLT8D2 SLC25A36 GPR160 BTK ACAD9 EPB41L1 DUSP2 ACTR3B IL2RG RAP1GAP MRPS18A GAP43 GALNT3 XKR8 RCHY1 KLHL21 CPAP GPR39 CYB5R3 NUSAP1 HYAL3 VAMP1 DHX37 DNAJC12 TBC1D12 ITGB4 RP2 MRPL9 FOXA2 PLPP4 FKBP1A SPRY1 LRP11 TBL2 SYN3 UBE2F EIF2AK2 CELF6 SPAG5 SNX3 COX8A IARS2 HPX MED13L HACD3 ACD PML GPR171 USP36 HNRNPL NISCH EIF4E3 SAA4 SRP19 H2AC13 SOAT1 CTLA4 ACE2 TPD52L1 ATXN1 RAB1A FSD1 IDO1 NFE2L3 TRIP11 GJB4 ASH1L ELOVL5 POLE2 ZNF135 FBXL14 TBC1D14 TKT FLII USP38 POLR2B RBSN GALNT13 NCKAP1 EIF2S2 BRCA1 ADAM20 SAFB LCP2 COG6 RHOC RPUSD4 FCMR RALGDS DLG4 ALPK3 SNRK ZRSR2 CNN2 TFDP1 EHF PHF24 SLC17A4 DNAJB1 GUCY2F RPSA MFSD8 RNF214 MTPAP TTC12 LIMK1 ACAD10 FMNL2 SCAF4 ABHD5 PHYH CDCA5 USP37 EPCIP TRAPPC1 CRTC1 HERC5 PDS5B SLC25A33 ZNF567 CLDN15 NUBPL TCF7L1 PRLR IFI27L2 ENTPD3 DOK4 JUN DHX8 CCND3 TSNAX PRRX2 PPARD ITPKC CAPZA2 ASMTL SNRNP27 MTMR8 UNC5C FBN2 ZNF335 FBN1 ABCC4 SIK1 CASZ1 WBP11 PRKG2 EIF4B CSTB PYGL PSMA2 POMT1 QPRT SHC3 TRNAU1AP NME9 GNG3 LTBP1 STAG1 CABIN1 BCO1 EMILIN2 PAPOLG ITGA11 GSPT2 SNRPA DBNDD1 CTSC CD2BP2 CES3 CCNE2 SLC12A5 PDIK1L MTHFD2 SLC9B1 PGRMC2 SCCPDH HSPA9 STYK1 DOK1 ATAD3A CHRNE SLCO4C1 MPC2 TRPM7 PHF20 ERAS ELAVL1 PTGER3 SLC35G2 MMRN2 MDFIC RPL22L1 NDUFB8 CCL24 TRA2B RBM19 SLC38A7 GLIPR2 SOX18 SERPINI1 TRPV2 MRPL17 GKN1 AASDHPPT TRAK1 RBM39 KCTD9 CEBPB PDP1 ZBTB25 RFX1 DPYSL4 ZNF629 CA13 SNAI1 TSFM KBTBD7 YRDC MNT UGGT2 MRS2 MAPK7 RPS5 ADAMDEC1 PFDN2 SLC7A3 SLC12A1 FABP4 MYLK SLC25A42 RASD1 ZC3H14 TRMT61B ACTN1 LIPG COPS5 SMARCD3 MCEE TMEM87A FSTL5 TTN HSPA13 ADAMTS10 RFT1 TEX14 FOXP2 TSEN15 GRK5 FEM1B SLC13A5 CCL28 MDGA2 MAF1 ICMT MTG2 SYT9 ARHGEF17 FCRL1 SMG5 OR2M2 DGKA CFAP251 NRBF2 GP2 CASP8AP2 MAP2K4 RGS2 ITIH2 UBLCP1 PRDM10 ACKR4 ACRBP IDH3G PMM2 TCEANC2 PINK1 DUSP11 MGAT5 MYCL HMOX2 PPP2R3A PLB1 NOTCH2 TINF2 MED26 ST6GALNAC6 CYSLTR1 S100G ACP2 KRAS TMBIM4 RPA3 CPOX MMRN1 RPL14 FAM135B LIN7C AMN SH3TC1 VPS29 ADGRB3 DNAH11 TUBGCP2 FOXQ1 TUBG1 RPAIN TSPYL5 ZFAND1 ENTPD4 RAVER2 CD58 MAP7 ARHGDIA TAOK1 DYNLT1 TNNI3K CCNY MEPCE SLC16A6 FAP ESF1 GPLD1 SEC61G ERGIC2 CNDP2 RHOA GPCPD1 GTF2A1 SLIT3 PRPF18 CHN1 CYP2E1 AFDN NACA KAT2A DOCK6 RAC3 SUN2 NUDT16 HAVCR2 BIRC6 ATR THBS4 STXBP2 WWP2 P4HTM ZBTB33 RHOQ ABHD11 CHD4 OBSCN NEK5 DVL3 SPINK6 AHNAK2 CASP3 TKTL2 ELL3 CYYR1 CFL1 PCBP2 PANK2 DDX21 PREX2 BMPR2 SP2 PTPRJ HMOX1 BCHE G0S2 MAFK NINL LPIN1 NIM1K PRKCQ SLC25A19 RACGAP1 ABLIM3 PER3 SPIN2B SMPX MAB21L1 TTLL5 MED11 SDR42E1 TNFAIP8 ENTPD8 ACAP1 IGFBP2 SRSF4 SV2A MYH6 TPP2 FKBP14 ATP8B1 PTH1R SUZ12 GUCA2A CRELD2 F12 BRMS1 TMPRSS11D NPNT AMBP VSIR FBXL12 PPP2R5B SEC23B PIN4 TEFM PTGER2 ARFGAP1 IFT27 NCEH1 ZKSCAN2 CYTH2 GK5 FOXN2 DDX39A SEH1L EGFR IHH RAD54L2 PLEC LZTR1 EMC8 PPIL2 PRSS22 FGF11 NOVA1 BBS2 TMUB2 KBTBD3 SLC71A1 PUS7 CLHC1 WDR74 BRWD1 SOST AGGF1 CACNA2D3 PLCD4 OBP2B SLCO2A1 GCNT3 GRIN2C HBG2 RALGAPB NGFR C1QL3 SAA1 SEMA4A CLGN PDE6C HTATSF1 MOK ZSCAN22 CNIH1 TOPORS RRM1 PMAIP1 NPM2 SYN2 ETF1 ZRANB1 KIT TRMT2B STUB1 L1CAM ZNF32 MESP2 UBE2Z TMX4 CORO1C DRD1 SYT5 PPP2R3C SLC7A14 ING2 SESN3 PTPN4 MYOG CCAR2 DYM ARRB1 SLC39A12 TSHR RPL10 SLC38A12 PRDM4 NXN PPP2R3B SKP1 GALNT6 IGFBP4 INA ALDH2 TMEFF2 WNT5A ADGRA3 CGA CD96 GBP2 OSR1 DNAJC11 GPATCH4 PDZD11 ZNF687 DTYMK CNTN6 TNKS2 THSD4 IPO11 GIMAP8 SELENOT MAP1B ENOSF1 UACA NPPC TAP1 MAP3K6 IGSF6 NNAT NAA60 NAGK DUSP5 MDM2 TMED6 MTA1 SURF1 TMEM42 ADAM19 KIF17 SLC6A3 HDAC10 TGFBR2 ADGRV1 IL22 EEF2K GDPD1 TMEM41B MZF1 CCDC14 SATB1 EFNA5 MAP4 ZNF22 CNTNAP5 RAB4B NUP205 CAP2 CAMP MKRN3 TWNK VDR HCN4 RCBTB1 CLIP3 TRMT1L RPN1 GPR34 TSPAN33 BTC POLR1B ZNF214 CD247 GPX2 PON2 DAP ZNF652 PIGB ARMCX1 CATSPERB PYGB USP12 PABPC4 TNFRSF21 PARP11 SHPRH RBM28 ZNF100 PPM1J SERPINE2 PPARGC1A ACP4 TIAL1 SLC38A5 MECOM EFCAB14 TPBG ATP5MG MSX1 HAGH APC2 CMKLR1 ZEB2 CXCR3 RHOG CLTRN TRPT1 ADAM23 SAMD9 SERAC1 SAP18 CELA3A HNRNPF ZNF197 B3GALT2 PHB1 RAB3GAP1 TUBB NOM1 COMTD1 RASL11A ACADM PRKCG AQP5 GOLT1A ZMPSTE24 PLPP3 CD200 AEBP1 DNAH5 N4BP3 IGFBPL1 TMEM115 TAB2 MOGS ZNF839 TFAP2C PSME1 DNALI1 DHODH AOC3 PLK3 CHSY3 HSD3B1 SUCLG1 MEIS1 B4GALT1 SLC6A8 DKK4 TLE3 NSMCE3 PRMT2 MRPL21 SRSF10 KIFC3 SPATA31E1 LSM1 SEMA3D FBXW4 ZNF354B DEFB1 YPEL2 TMPRSS11F SLCO1B3 MARCO PPIL6 UNC13A PNPLA4 PFAS CDH13 MGAT2 BTG2 SLC25A45 PHF13 NPHP3 ZNF385A IL2RB CFAP20 USH1G MTRFR RPS6KA1 HEMK1 TROAP UNC45A AASS PON3

Column: 13104_2015_1136_MOESM4_ESM.docx-0-Gene_names
Genes (8): VDR PRL CD58 BUB1 BRCA1 CEBPA MDM2 PHEX
